Paper: PMC8377383
Gene lists read by software from the paper's tables and supplementary files (Rummagene). Names were converted to human gene symbols, whatever the organism studied; row order is not kept.

Column: mmc1.doc-0-Gene_symbol
Caption: Supplementary Table S1
Genes (296): ACIN1, ACOT11, ACP3, ADAM23, ADAMTSL1, ADARB2, ADCY10, ADRA2A, AKAP6, AMIGO2, AMPH, ANXA1, ARAP3, ARRDC4, ATCAY, ATOH7, ATP10A, ATP11B, AUTS2, BACE2, BBS2, BDKRB1, BDP1, BTC, C3orf38, C4orf50, CACNA2D3, CACNB1, CACNG2, CADM2, CAMK1G, CASP10, CBLN2, CCDC174, CCDC25, CCL16, CCL2, CCL20, CD180, CD200R1L, CD28, CDH10, CDH18, CENPC, CHIC1, CITED2, CLASP2, CLHC1, CLIC6, CNTN1, CNTN6, COA8, COL13A1, COL22A1, COL4A1, COL4A3, COMMD9, COXFA4, CPNE4, CRACR2A, CRIM1, CRTAP, CSMD1, CYP39A1, DACT1, DDX39A, DHX36, DISC1, DMC1, DMD, DOCK1, DOCK4, DRD3, DSCAML1, DSEL, DTNBP1, DUSP23, DYNLRB2, EFCAB14, EFNA5, ELOVL6, EN1, EPHX1, ETAA1, EYA4, FADS1, FADS2, FAM78B, FAM89A, FANCF, FARS2, FASTKD4, FBXO31, FGF9, FGFR2, FLRT2, FOXF1, FOXN3, FRMD4A, FRMPD4, FST, FSTL5, GADD45G, GALNT18, GAS2L3, GLCCI1, GLI3, GPR139, GREM1, GRIN2B, GSG1, GUCY1A2, GYG1, HABP2, HDAC4, HLA-DQA2, HLA-DQB1, HOPX, HS3ST3A1, HSPG2, IGFBP3, IL23R, IPO8, IRAK1BP1, IRX4, ITGA9, ITPR2, JPH1, KCNG1, KCNH8, KCNIP4, KCNK2, KIAA1958, KIF6, KLF13, KLF17, KLHL1, KRT31, KRT32, KRT35, KRTAP4-1, LARS2, LDLRAD4, LILRA3, LNPK, LPP, LRATD1, LRP1B, LRRC28, LUZP1, LZTS1, MAGI3, MAP3K9, MARK3, MBNL1, MC4R, MCTP2, MINPP1, MLYCD, MMD, MOSPD1, MSMB, MSRA, MTX3, MYOCD, NAAA, NCAM2, NCF4, NEDD1, NEFM, NIPAL2, NLRP13, NPBWR2, NRXN1, NTNG1, NTRK2, NXPH2, OGFRL1, OPA1, OPCML, OSBPL10, OSBPL6, OSTF1, OTOF, OVOL1, PBLD, PBX1, PCDH18, PDE3A, PDGFD, PHF14, PHIP, PLCB1, PLD1, PMP22, POM121L12, POU5F1B, PPARGC1A, PRDM16, PRL, PTBP2, PTHLH, PTPRD, PTPRN2, PTPRO, PTPRT, PTPRU, RAB30, RAP2B, RASA3, RAVER2, RBFOX1, RBFOX2, RBM19, RDM1, RERG, RHOH, RIMKLA, RIMS1, ROBO2, RPTOR, RREB1, SAA1, SAR1A, SAXO5, SCARA3, SEC23A, SEMA6A, SKAP1, SKI, SLC10A2, SLC12A1, SLC15A4, SLC29A1, SLC2A4, SLC35F3, SLC39A11, SLC71A2, SLIT2, SLITRK5, SLITRK6, SMARCA1, SOX5, SP3, SPART, SPTBN1, SRGAP3, STC2, SUCNR1, SUN2, SWT1, SYF2, SYNDIG1, SYT4, TBC1D31, TBX19, TCIM, TEKT3, TGFB2, THUMPD2, TIMP2, TMC2, TMCO5A, TMEM163, TMEM176B, TMPRSS15, TMTC1, TNFSF10, TNKS, TOX, TRIML1, TTC39B, UBE2E2, ULBP3, UPB1, UQCRFS1, USPL1, UTRN, VAV2, VAX1, VRK1, VRK2, WARS2, XKR4, YPEL5, ZAN, ZBTB16, ZFHX3, ZMIZ1, ZMYND8, ZNF248, ZNF460, ZNF676, ZNF718, ZNF827, ZNRF4

Column: mmc16.doc-0-Gene
Caption: Supplementary Table S16
Genes (7): CDH10, CLASP2, MAGI3, RAVER2, SLC12A1, SLITRK5, SWT1

Column: mmc15.doc-0-Gene
Caption: Supplementary Table S15
Genes (27): ADARB2, ADCY10, AKAP6, ANXA1, CACNB1, CBLN2, CCL20, CD180, CLASP2, CLHC1, DACT1, DOCK1, EYA4, FADS1, FBXO31, FRMD4A, HSPG2, KIF6, LILRA3, MBNL1, PHIP, RIMS1, SLC12A1, SLITRK5, SUN2, TIMP2, TMC2

Column: mmc14.doc-0-Gene
Caption: Supplementary Table S14
Genes (33): ADCY10, AKAP6, AUTS2, CASP10, CCDC25, CCL20, CD200R1L, CITED2, CLHC1, DTNBP1, EFNA5, FADS1, FADS2, FARS2, GLCCI1, GPR139, ITGA9, KCNK2, MARK3, MCTP2, OPCML, PLCB1, SLC2A4, SLIT2, SPTBN1, SYT4, TMPRSS15, UQCRFS1, VRK1, ZAN, ZBTB16, ZMIZ1, ZNRF4

Column: mmc2.doc-0-Gene_symbol
Caption: Supplementary Table S2
Genes (174): ACTL8, ADAMTS19, ADGRF1, ADRA1A, AFG2A, AGA, AJAP1, ANKH, ARID5A, AUTS2, AVL9, BFSP2, BHLHE41, BID, BTNL9, C7orf25, CA10, CA12, CATSPER4, CCDC12, CCL14, CCNL1, CD226, CDH23, CDH5, CDK15, CELF4, CENPA, CEP164, CEP350, CHD7, CLDN17, CNTN1, COL6A3, COP1, CPT1A, CRIM1, CRYGN, CSF2, CSMD3, CSRNP3, CXCL12, DAAM1, DCAF4L2, DCC, DCHS2, DGLUCY, DMD, DNAH5, DPT, DYNC1I1, EFNB2, EIF4E3, EPB41L4B, EPHA5, ETAA1, ETS1, FAM110D, FBXO33, FNDC3B, FOXF1, FRK, GAS2L3, GAS7, GFRA1, GLUD2, GNB1, GPC6, GRID1, HDAC4, HIF1AN, HNMT, HSPB7, ID4, IGF2, IGFBP3, IRF2, IRX1, IRX4, ITIH2, ITM2A, ITPR1, ITPRID2, KBTBD12, KCNK2, LINGO2, LNPK, LRFN5, LRIG3, LRRC7, LYZL1, MAF, MAGI1, MATN1, MBNL1, MBP, MCF2L, MGAT5B, MGMT, MIA2, MINPP1, MMD, MS4A4A, MTA3, MTX2, NADK, NAGPA, NDRG1, NMUR2, NPHP4, NUAK1, PAM, PCSK5, PHF14, PNMA2, POMZP3, PRDM16, PRG4, PRMT6, PROM1, PTPRD, PTPRE, PTPRG, PTPRN2, PXDNL, RAPGEF4, RASA3, RBBP8NL, RBMS2, RBMS3, RHCG, RIN2, RIOX2, RUSF1, S100Z, SAMSN1, SARAF, SCN8A, SDC2, SEC23IP, SETD2, SHANK2, SLC23A2, SLC24A2, SNRPB2, SNTG1, SOWAHC, SPAG16, SPATA16, SPRY2, ST6GALNAC3, SUDS3, SYT10, TCL1A, TET1, TFAP2B, THBS4, TLE3, TMED7, TMPRSS15, TMX4, TNFAIP3, TNFRSF11A, TOX, TRPM1, TSN, UQCRFS1, WAC, WDFY3, XKR4, XPNPEP1, YIPF7, ZFX, ZNF521
